Paper: PMC6531468
Gene lists read by software from the paper's tables and supplementary files (Rummagene). Names were converted to human gene symbols, whatever the organism studied; row order is not kept.

Column: 41467_2019_9769_MOESM7_ESM.xlsx-Fig_7-Unnamed_0
Caption: data (PDB-ID: 6GQE), NMR amide chemical shifts for RRM1–2, KH1–2, KHΔ1–2, and KH1–Δ2 (BMRB-IDs: 2781**3**)  Source Data
Genes (5): RPL32, SLC6A14, HMGA2, UHMK1, ANKRD17
